Paper: PMC8719003
Gene lists read by software from the paper's tables and supplementary files (Rummagene). Names were converted to human gene symbols, whatever the organism studied; row order is not kept.

Column: fnagi-13-785727.nxml--Gene_name
Caption: Systems, Inc.. The primers used for the amplification of target cDNAs are shown in **Table 1**  Oligonucleotide sequences of the primers used for real-time PCR to assess the expression the genes of interestβ-actinHO-1Nrf2GCLCTRPM7TRPV1TRPC1Orai1Orai3STIM1STIM2
Genes (7): GCLC, TRPV1, TRPM7, STIM2, STIM1, HMOX1, TRPC1
